Gene lists read by software from the paper's tables and supplementary files (Rummagene). Names were converted to human gene symbols, whatever the organism studied; row order is not kept.

Genes (5): IL2, IL3, IL6, IL4, IL5
Column: 10639_2022_Article_11014.nxml--Factor
Caption: et al., 2019, who claimed that lecturers' interactivity was beneficial for educational purposes. Table **6**  Measuring Interactivity with Lecturersf(%)Interactive with LecturersIL2IL3IL4IL5IL6

Paper: PMC8979785
